Paper: PMC6502740
Source: Rummagene, which extracts columns of genes from supplementary tables. Genes are given as human symbols even where the study used another organism, and not in the table's order.

Column: main.nxml--Atoms
Caption: properties of molecular systems. The calculated Mulliken charge values of GLV are listed in **Table 6**  Mulliken atomic charge of GLV single crystalC1C2C3C4C5C6C7N8N9O10O11O12H13
Genes (7): C2, C3, C4A, C5, C6, C7, HM13
